Paper: PMC3348024
Source: Rummagene, which extracts columns of genes from supplementary tables. Genes are given as human symbols even where the study used another organism, and not in the table's order.

Column: 1475-2840-11-15.nxml--Gene
Caption: the network that show significant changes in expression. 397 differentially expressed genes (P < 0.0**5**)  Important cardiometabolic hubs and their interactors in non-atherosclerotic diabetic arterial tissueFBLN1MAXNRASPARD3RRAS2DCNIGFBP3ITGAVMMP14
Genes (25): EIF1B ELN DVL2 FBLN2 FAS CASP4 ACTR3 ACVR1 CD82 FAM107A CASP7 FRS2 EPOR DCN F2 F8 LRIF1 DAB2 XIAP ARF1 CASP10 FBLN1 BCR CANX CDC42

Column: 1475-2840-11-15.nxml--Gene_1
Genes (25): INSR LYN MBIP PPP1CB GRB10 FYN JAK2 PLEKHF2 PRKAR1A LRP1 TAB2 FURIN KRAS IGFBP3 IRS2 OAT NCK1 MMP14 ITGAV MAX MMP2 PARD3 NRAS IGF2 GGA2

Column: 1475-2840-11-15.nxml--Gene_2
Genes (24): UNC119 PTK2 RABAC1 RRAS2 PTMA SMURF2 RIF1 YWHAZ PTPRF STK24 VWF SMAD4 RPS6KB1 YWHAQ RNF11 SYNCRIP RHOA ROCK1 RASA1 RAP1A TBK1 STK11 PTPN12 UBTF

Column: 1475-2840-11-15.nxml--Interactor
Genes (10): FRS2 IRS2 GRB10 SYNCRIP RASA1 PTK2 PTPN12 IGF2 JAK2 ARF1

Column: 1475-2840-11-15.nxml--Interactor_1
Genes (7): ACTR3 CASP7 RPS6KB1 RIF1 UNC119 PARD3 OAT

Column: 1475-2840-11-15.nxml--Interactor_2
Genes (8): YWHAQ INSR KRAS PTPRF NRAS EPOR UBTF YWHAZ

Column: 1475-2840-11-15.nxml--Interactor_3
Genes (9): MAX IGFBP3 PARD3 RRAS2 FBLN1 MMP14 NRAS DCN ITGAV
